Paper: PMC4684399
Gene lists read by software from the paper's tables and supplementary files (Rummagene). Names were converted to human gene symbols, whatever the organism studied; row order is not kept.

Column: pone.0144528.s005.xlsx-TableS3-Unnamed_12
Caption: genes that we targeted, 412 (86.0%) were identified in our data as perfect matches (**S3 Table**)  All somatic variants detected by GATK UnifiedGenotyper and annotated by Annovar.(XLSX)  Click here for additional data file
Genes (780): ABCA1 ABCA3 ABCA4 ABCB10 ABCB8 ABHD12B ABL2 ABLIM1 ACAP1 ACCS ACO2 ACSL5 ADAM12 ADAMTS18 ADAMTS19 ADAMTSL3 ADAR ADAT3 ADGRF4 ADGRG4 ADRA1A AFF1 AGAP1 AGAP2 AGBL5 AGER AKAP6 AKAP8 AKAP8L AKAP9 ALPK3 AMFR AMPD2 ANAPC5 ANK1 ANK2 ANKEF1 ANKRD30A ANKRD49 AP1M1 APC APC2 APCS APOC4 APOL1 APOM APPL1 AQP8 ARAP3 ARFGAP3 ARFGEF2 ARFRP1 ARHGAP11A ARHGAP29 ARHGEF4 ARID1B ARV1 ASB11 ASTN2 ATF2 ATM ATP2A3 ATP6V0B ATR ATRN ATRX AVPI1 AVPR2 B3GALNT2 BAG6 BAP1 BARD1 BAZ1A BAZ1B BCAR1 BCL11A BCL6 BCORL1 BCR BEND7 BGN BIRC6 BMP1 BOC BRAF BRCA2 BRMS1 C1QB C5orf34 CACNA1F CCDC117 CCNT1 CD2 CDC27 CDC42BPA CDC42BPB CDH1 CDH10 CDH12 CDH20 CDK15 CDKL3 CDKN1A CDKN1B CDKN2A CELA1 CENPE CEP85L CFH CFHR5 CFL2 CHD5 CHD8 CHEK1 CHL1 CLCA2 CLCN1 CLIP1 CLPTM1L CLSPN CNGA2 CNTN4 CNTN6 COL11A1 COL19A1 COL1A1 COL6A3 COL7A1 COLGALT2 COX15 CPA3 CPS1 CPSF3 CRYAA CSF1R CSMD3 CSNK1D CTCF CTIF CTNNA1 CTNNB1 CUBN CUTC CXCR5 CYB5R4 CYP1A1 DAPK1 DAW1 DBN1 DCC DCLK3 DDX10 DDX18 DDX3X DDX59 DGKB DGKE DGKG DHX32 DIP2C DLC1 DLEC1 DLL4 DMBT1 DNAH5 DNAH9 DNAJA3 DNAJC21 DNAJC24 DNASE1L3 DOP1A DPAGT1 DPP10 DTX1 DTX2 DTX3L DUSP12 DVL3 DYRK2 DYSF EDNRA EDRF1 EGFL6 EGFR EGR1 EGR3 EHMT1 EIF3M EIF5 ELK3 ELP1 ELP2 ENPEP EP300 EPG5 EPHA10 EPHA8 EPHB3 EPHB6 ERBB3 ERBB4 ERCC3 ERCC6 ERP27 ETV4 ETV6 ETV7 EXOC2 EXOC3L1 EYA4 FAAH FABP4 FAM107B FAM217B FANCB FANCD2 FANCE FARP1 FASTKD3 FAT1 FBXO46 FBXO8 FCRL3 FCRL5 FEM1C FGF4 FGFR1 FGFR2 FKTN FLI1 FLNB FLT1 FMNL3 FN1 FNDC3B FOLR2 FOXA3 FOXO1 FOXO3 FOXP1 FOXP2 FOXP4 FRMPD1 FSCB FUS FXR1 GAB1 GAB2 GABRA4 GABRP GALNT5 GATA3 GFRAL GGA1 GGA3 GJB1 GKN1 GNPAT GOLGA4 GOLGB1 GOLIM4 GPC1 GPNMB GPR180 GRIK3 GRIN2A GRIN2C GRIPAP1 GRK6 GSDMB GSE1 GSN GSTCD GUCY2F HADHB HAPLN1 HCAR1 HCN3 HDAC4 HDAC7 HECW1 HELQ HEPACAM2 HERC1 HES6 HES7 HIF1A HK3 HM13 HMGA2 HNF1A HOOK1 HOOK3 HOXA3 HOXA4 HSD11B1 HSD17B8 HSPA14 HSPA4 HTATSF1 HUWE1 IFNA2 IGF1R IGF2 IKBKB IL6R IL7R INA INHBE INPP5K IRF8 IRS2 ITGA9 ITIH6 JAG2 JAK2 JUP KAT6B KCNC2 KCNJ15 KCNT2 KDM6A KIF1C KLHL4 KLK15 KMT2C KNL1 KRT76 KRTAP10-8 KRTAP21-1 LAMA2 LAMP5 LDHB LGALS2 LHCGR LLGL1 LMF2 LMO7 LNPEP LONRF3 LOXL2 LOXL4 LPP LRBA LRP2 LRRC4 LRRC7 LRRFIP1 MACF1 MAF MAGEA1 MAGEB16 MAGEC2 MAGED2 MAGEE1 MAGOHB MAK MAMDC4 MAML3 MAOA MAP3K6 MAPK13 MAPKAPK3 MAST2 MAST4 MCF2L2 MDC1 MED14 MET MIA2 MICAL1 MICALL1 MIMS1 MKRN3 MLST8 MMP15 MMP2 MMP8 MOK MOSPD1 MSH2 MSH5 MSH6 MSI1 MSI2 MTMR3 MTMR8 MTOR MXI1 MYCN MYH1 MYH9 MYLK4 MYO3A NAA25 NALCN NCOA6 NDRG2 NDUFA2 NEDD4 NEFM NET1 NF1 NFIL3 NFKBIA NHS NID2 NIP7 NIPBL NKAPD1 NKD2 NLE1 NLRC5 NLRP1 NLRP14 NOA1 NOP9 NOS2 NOTCH1 NOTCH2 NOTCH4 NOVA1 NPM1 NPR1 NR4A3 NRAS NRCAM NRG1 NRK NRXN3 NSMCE2 NTRK1 NUDCD1 NUMB NUP214 NUP98 NXN OBSCN OCA2 OR12D3 OR1N1 OSBPL11 OSTC OTC OTOF OTUD4 P2RX7 P3H2 PACC1 PALB2 PANX2 PAX3 PAX7 PAXIP1 PBRM1 PCDH19 PCDH20 PCDHB15 PDCD4 PDCD6 PDE4D PDGFB PDGFRA PDGFRB PDLIM7 PER1 PER2 PGBD3 PGR PHC1 PHF7 PHIP PHKB PIGN PIK3CA PIK3CD PIK3R1 PIK3R2 PIK3R4 PKD1L1 PKDREJ PKHD1 PLA2G4A PLAG1 PLAT PLCB1 PLCB2 PLCD3 PLCG1 PLEKHA8 PLS3 PML PNCK PNLIPRP1 POFUT1 POLH POP1 POU2F1 PPA1 PPHLN1 PPP1R12A PPP1R3A PPP2R5C PRDM4 PRDX5 PREX2 PRICKLE3 PRKAA1 PRKAA2 PRKD1 PROS1 PRRC2A PRRT1 PSD PSME4 PTCH1 PTHLH PTP4A1 PTP4A2 PTP4A3 PTPN1 PTPN12 PTPN13 PTPN2 PTPN21 PTPN3 PTPN4 PTPN6 PTPN9 PTPRA PTPRB PTPRC PTPRD PTPRF PTPRJ PTPRK PTPRN2 PTPRQ PTPRS PTPRT PTPRU PTPRZ1 PXDC1 RAB41 RAC2 RADX RAI2 RALB RANBP1 RAP1GAP RAPH1 RARA RARB RASAL2 RASEF RASL10B RASSF1 RASSF2 RB1 RBX1 RCE1 RET RFC4 RFX2 RGL1 RHAG RHD RHEB RHEBL1 RICTOR RIPPLY3 RNF152 RNF20 RNF216 RNF220 ROCK1 ROR1 RPRD1A RPS6KA2 RPS6KA4 RPS6KB2 RPS9 RPUSD4 RRAS2 RREB1 RRP9 RSPO2 RSPO3 RTP1 RUNX1 RUNX1T1 SACK1F SATL1 SBNO1 SCARA3 SCARF2 SCEL SCML1 SCN3B SCP2 SEMA3A SEMA4G SEMA5B SERPINB1 SERPINE2 SETD2 SFMBT2 SH2D3A SHCBP1 SHROOM2 SIGLEC1 SIK3 SIX4 SKIC2 SLC12A3 SLC22A2 SLC22A9 SLC24A4 SLC29A1 SLC39A12 SLC4A3 SLC6A3 SLC6A5 SLC7A7 SLC8A3 SLC9A2 SLC9A5 SLCO2B1 SMAD4 SMARCA4 SMARCAL1 SMC1A SMC2 SMC4 SMC6 SMG1 SMOX SNRK SNX21 SORBS1 SORCS1 SORL1 SP110 SPAST SPATA21 SPEN SPI1 SPO11 SPOCD1 SPTAN1 SRARP SREBF2 SRGAP3 SRSF1 SRSF6 STARD8 STAT1 STAT4 STK32B STMN1 STPG1 STX12 SURF1 SUSD3 SUZ12 SYNE1 SYNE2 SYT3 TACC2 TAF1 TAF7L TAS2R13 TBC1D9B TBK1 TBX22 TBXAS1 TECTA TEK TEKT4 TENM1 TESK1 TESMIN TFAP2D TGS1 TIMELESS TLL1 TMEM161A TMEM255A TMEM259 TMEM260 TMEM39A TMTC4 TNFRSF25 TNS1 TOP1 TOPBP1 TOR1AIP1 TOX3 TP53 TP63 TPM4 TPTE TRAF2 TREML1 TRIM24 TRIM25 TRIM29 TRIM33 TRIM36 TRIM42 TRIM47 TRIM67 TRIML1 TRIO TRIP11 TRPC4 TRPM7 TSC2 TSC22D4 TSN TSPAN4 TTC3 TTN TXNDC15 UBE2O UBE4A UBR4 UGT1A9 UHRF2 ULK3 UNC79 UQCC1 UQCR11 UQCRC2 UROS USP24 USP28 USP29 USP6 UTP20 UTS2R VAV2 VAV3 VEGFD VEPH1 VHL VPS13B VPS16 VWF WARS1 WBP4 WDR59 WEE1 WFDC1 WNK1 WNT3 WT1 XDH XIRP1 XKRX YY2 ZBTB3 ZCCHC14 ZDHHC4 ZFP64 ZFYVE26 ZIC3 ZNF22 ZNF25 ZNF277 ZNF281 ZNF318 ZNF432 ZNF436 ZNF438 ZNF532 ZNF569 ZNF644 ZNF75A ZNHIT2

Column: pone.0144528.s007.xlsx-TableS5-Unnamed_14
Caption: results were validated by Sanger sequencing of the cell line tumor-normal pairs (S4 and **S5**)  Sanger sequencing validation of mutations both detected in our targeted sequencing analysis and in COSMIC v68.(XLSX)  Click here for additional data file
Genes (12): ARV1 CDC42BPA CLIP1 CPS1 DIP2C ELP2 HCAR1 MYH9 MYLK4 NRXN3 OTOF TP53

Column: pone.0144528.s007.xlsx-TableS5-Unnamed_28
Genes (10): ACTC1 AGA CGA GCA GLYAT MPG QPCT SERPINA1 SFXN1 TGM2

Column: pone.0144528.s003.xlsx-TableS1-S1_Table_Genes_included_in_targeted_sequencing_regions; pone.0144528.s009.xlsx-TableS7-S7_Table_Estimated_average_copy_number_for_individual_genes
Caption: designed and used to capture approximately 6.5 Mbases of the human genome (see Methods) (**S1 Table**)  Genes included in targeted capture regions.(XLSX)  Click here for additional data file
Genes (1232): ABCA1 ABCA3 ABCA4 ABCB10 ABCB11 ABCB6 ABCB8 ABHD12B ABL1 ABL2 ABLIM1 ACADM ACAP1 ACCS ACO2 ACSL5 ACTB ACTL9 ACY1 ADAM12 ADAM29 ADAMTS15 ADAMTS18 ADAMTS19 ADAMTSL3 ADAR ADAT3 ADGRF4 ADGRG4 ADHFE1 ADRA1A AFF1 AGAP1 AGAP2 AGBL5 AGER AGK AHCY AHRR AKAP6 AKAP8 AKAP9 AKT1 AKT2 AKT3 ALK ALPK3 ALS2CL AMDHD2 AMFR AMPD2 ANAPC5 ANK1 ANK2 ANKEF1 ANKHD1 ANKK1 ANKRD29 ANKRD30A ANXA1 AP1M1 APC APC2 APCS APOC4 APOL1 APPL1 AQP8 AR ARAP3 ARFGAP3 ARFGEF2 ARFRP1 ARHGAP11A ARHGAP29 ARHGEF38 ARHGEF4 ARID1B ARV1 ASB11 ASGR1 ASL ASTN2 ATF2 ATM ATP2A3 ATP2B1 ATP6V0B ATP8B1 ATR ATRN ATRX AURKB AVPI1 AVPR2 B3GALNT2 BAG6 BAP1 BARD1 BAZ1A BAZ1B BCAR1 BCCIP BCL11A BCL2 BCL6 BCORL1 BCR BEND7 BGN BIRC6 BLM BMP1 BOC BRAF BRAP BRCA1 BRCA2 BRD4 BRIP1 BRMS1 BRSK1 BTG1 BTG2 C1QB C1orf87 C4orf50 C5orf34 CACNA1F CAMK1G CATSPERE CAV1 CAVIN1 CBFB CCDC117 CCND1 CCND2 CCNE1 CCNE2 CCNT1 CCR2 CD109 CD2 CD248 CD46 CDC27 CDC42BPA CDC42BPB CDC6 CDH1 CDH10 CDH12 CDH20 CDH8 CDK15 CDK2AP1 CDKL2 CDKL3 CDKN1A CDKN1B CDKN2A CDKN2B CDON CDS1 CELA1 CENPE CEP85L CFAP47 CFH CFHR5 CFL2 CFP CHD3 CHD5 CHD8 CHEK1 CHEK2 CHL1 CHRND CHUK CIC CIT CLASRP CLCA2 CLCN1 CLIP1 CLPTM1L CLSPN CNGA2 CNNM4 CNTN4 CNTN6 CNTROB COG3 COL11A1 COL19A1 COL1A1 COL6A3 COL7A1 COLGALT2 CPA3 CPS1 CPSF3 CREB3L2 CRX CRYAA CRYAB CSF1 CSF1R CSMD3 CSNK1A1 CSNK1D CST4 CT55 CTCF CTIF CTNNA1 CTNNB1 CTNND1 CUBN CUTC CXCR5 CYB5R4 CYP1A1 CYP26A1 DAPK1 DAW1 DAZAP1 DBN1 DCC DCLK3 DDIT3 DDO DDX10 DDX18 DDX3X DDX59 DEK DGKB DGKE DGKG DHX32 DIP2C DISP3 DKK3 DLC1 DLEC1 DLG1 DLG4 DLL1 DLL3 DLL4 DMBT1 DNAH5 DNAH9 DNAJA3 DNAJC21 DNAJC24 DNASE1L3 DOP1A DPAGT1 DPP10 DRG1 DTX1 DTX2 DTX3L DUSP12 DVL3 DYRK2 DYSF E2F1 ECT2 EDNRA EDRF1 EFCAB13 EGFL6 EGFR EGR1 EGR3 EHBP1 EHMT1 EIF3M EIF4A2 EIF5 ELAPOR1 ELK1 ELK3 ELK4 ELP1 ELP2 ENPEP ENTREP3 EOMES EP300 EPG5 EPHA1 EPHA10 EPHA3 EPHA6 EPHA8 EPHB3 EPHB6 ERAS ERBB2 ERBB3 ERBB4 ERCC3 ERCC6 EREG ERG ERGIC3 ERICH1 ERP27 ESR1 ESR2 ETS1 ETS2 ETV1 ETV2 ETV3 ETV4 ETV5 ETV6 ETV7 EVL EWSR1 EXOC2 EXOC3L1 EXOC4 EYA4 FAAH FABP4 FAM107B FAM131A FAM217B FAM47B FANCA FANCB FANCC FANCD2 FANCE FANCF FANCG FANCL FANCM FARP1 FASTKD3 FAT1 FBXO46 FBXO8 FBXW7 FCRL3 FCRL5 FEM1C FEV FGA FGF10 FGF3 FGF4 FGF6 FGF8 FGFR1 FGFR2 FGFR3 FGFR4 FHIT FHOD1 FKTN FLACC1 FLI1 FLNB FLT1 FMNL3 FN1 FNDC3B FOLR2 FOXA3 FOXC2 FOXD1 FOXO1 FOXO3 FOXO4 FOXP1 FOXP2 FOXP4 FRMPD1 FRMPD3 FSCB FUCA1 FUS FXR1 G3BP2 G6PC1 GAB1 GAB2 GABRA4 GABRP GALNS GALNT5 GATA3 GEN1 GFRAL GGA1 GGA3 GIMAP1 GJB1 GKN1 GLI1 GNAS GNB1L GNPAT GOLGA4 GOLGB1 GOLIM4 GP5 GPC1 GPC2 GPNMB GPR180 GPR45 GREB1L GRIK2 GRIK3 GRIN2A GRIN2C GRIN2D GRIPAP1 GRK6 GRM6 GSDMB GSE1 GSK3A GSK3B GSN GSTCD GTF2A1 GUCY1A2 GUCY2F H1-5 H2AC21 H4C13 HACD1 HACD2 HACD3 HACD4 HADHB HAPLN1 HAUS3 HCAR1 HCN3 HDAC4 HDAC7 HDLBP HEATR9 HECW1 HELQ HEPACAM2 HERC1 HERC4 HES1 HES2 HES3 HES4 HES5 HES6 HES7 HEY1 HEY2 HIC1 HIF1A HK3 HLCS HM13 HMGA2 HNF1A HOOK1 HOOK3 HOXA3 HOXA4 HRAS HSD11B1 HSD17B8 HSPA14 HSPA4 HTATSF1 HUWE1 ICAM5 IFNA2 IFNB1 IGF1R IGF2 IKBKB IL1RAPL2 IL6R IL7R INA INHBE INPP5K INSR IRAK1 IRF8 IRS1 IRS2 IRS4 ITGA9 ITGB2 ITGB7 ITIH6 ITPRID2 JAG1 JAG2 JAK2 JAZF1 JMJD1C JUP KALRN KAT6B KBTBD8 KCNA5 KCNC2 KCNIP3 KCNJ1 KCNJ15 KCNQ5 KCNT2 KDM3A KDM6A KEAP1 KIF16B KIF1C KIF6 KIT KLHL4 KLK15 KMT2A KMT2C KMT2D KNL1 KPNA5 KRAS KRT73 KRT76 KRTAP10-8 KRTAP20-1 KRTAP21-1 KTN1 LAMA2 LAMB1 LAMP5 LDHB LGALS2 LGR6 LHCGR LIPE LLGL1 LMF2 LMO7 LNPEP LONRF3 LOXL2 LOXL4 LPP LRBA LRMDA LRP2 LRRC4 LRRC41 LRRC7 LRRFIP1 LSP1 LYN LZTS2 MACF1 MAF MAGEA1 MAGEA4 MAGEB16 MAGEC2 MAGED2 MAGEE1 MAGOHB MAK MAMDC4 MAML1 MAML2 MAML3 MANEA MAOA MAP2 MAP2K4 MAP3K1 MAP3K12 MAP3K19 MAP3K6 MAP3K8 MAP7D2 MAPK13 MAPKAPK3 MAST2 MAST4 MAX MCF2L2 MCOLN1 MDC1 MED14 MEN1 MET MEX3B MFAP5 MIA2 MIB1 MICAL1 MICALL1 MIMS1 MKRN3 MLF1 MLH1 MLH3 MLST8 MMP10 MMP15 MMP2 MMP8 MOK MORC1 MOSPD1 MPLKIP MRE11 MROH7 MRTFA MSH2 MSH3 MSH5 MSH6 MSI1 MSI2 MTMR3 MTMR8 MTOR MXD1 MXI1 MYC MYCN MYH1 MYH8 MYH9 MYLK4 MYO3A MYOD1 N4BP2 NAA25 NALCN NBN NCOA6 NDRG2 NDUFA2 NDUFA3 NDUFA8 NEDD4 NEFM NET1 NF1 NF2 NFIL3 NFKB1 NFKBIA NFYC NHERF4 NHS NID2 NIM1K NIP7 NIPBL NKAP NKAPD1 NKD2 NLE1 NLRC5 NLRP1 NLRP14 NLRP7 NLRP8 NLRP9 NME8 NOA1 NOP9 NOS2 NOTCH1 NOTCH2 NOTCH3 NOTCH4 NOVA1 NPAP1 NPBWR1 NPM1 NPR1 NR2F2 NR4A3 NRAS NRCAM NRG1 NRK NRXN3 NSMCE2 NTRK1 NTRK3 NUAK2 NUDCD1 NUMB NUP133 NUP214 NUP98 NUTM1 NXN OBSCN OCA2 OLA1 OR12D3 OR1N1 OSBPL11 OSTC OTC OTOF OTUD4 OVCA2 OXSM P2RX7 P2RY14 P3H2 PACC1 PADI3 PALB2 PANX2 PARP1 PATZ1 PAX3 PAX7 PAX8 PAXIP1 PBRM1 PCDH19 PCDH20 PCDH7 PCDH8 PCDH9 PCDHB15 PDCD4 PDCD6 PDE2A PDE4D PDGFB PDGFRA PDGFRB PDLIM7 PDPK1 PDZD4 PER1 PER2 PFKFB4 PGBD3 PGR PHC1 PHF7 PHIP PHKB PIGN PIGS PIK3CA PIK3CB PIK3CD PIK3CG PIK3R1 PIK3R2 PIK3R4 PKD1L1 PKDCC PKDREJ PKHD1 PKN1 PKNOX1 PLA2G4A PLAG1 PLAT PLCB1 PLCB2 PLCD3 PLCG1 PLD2 PLEKHA8 PLOD1 PLPP7 PLS3 PLXNB1 PML PMS1 PMS2 PNCK PNLIPRP1 POFUT1 POLD1 POLH POLR2F POP1 POU2F1 PPA1 PPARG PPFIBP2 PPHLN1 PPM1E PPM1F PPP1R12A PPP1R3A PPP2R5C PRCC PRDM4 PRDX5 PREX2 PRICKLE3 PRKAA1 PRKAA2 PRKD1 PRODH PROS1 PRP4K PRPS1 PRRC2A PRRG1 PRRT1 PSD PSME4 PTCH1 PTEN PTGIS PTHLH PTP4A1 PTP4A2 PTP4A3 PTPDC1 PTPMT1 PTPN1 PTPN11 PTPN12 PTPN13 PTPN14 PTPN18 PTPN2 PTPN20 PTPN21 PTPN22 PTPN23 PTPN3 PTPN4 PTPN5 PTPN6 PTPN7 PTPN9 PTPRA PTPRB PTPRC PTPRD PTPRE PTPRF PTPRG PTPRH PTPRJ PTPRK PTPRM PTPRN PTPRN2 PTPRO PTPRQ PTPRR PTPRS PTPRT PTPRU PTPRZ1 PUS1 PXDC1 RAB41 RAC2 RAD50 RAD51 RAD51D RADX RAI2 RALA RALB RANBP1 RAP1GAP RAPH1 RARA RARB RARG RASAL2 RASEF RASGRF2 RASL10B RASSF1 RASSF2 RB1 RBM15 RBX1 RCE1 RECK RELCH RET RFC4 RFX2 RGL1 RHAG RHD RHEB RHEBL1 RHOBTB2 RICTOR RIF1 RIPPLY3 RNASEH2A RNF113A RNF149 RNF152 RNF20 RNF216 RNF220 ROCK1 ROR1 RPL3 RPRD1A RPS6KA1 RPS6KA2 RPS6KA3 RPS6KA4 RPS6KB1 RPS6KB2 RPS6KC1 RPS9 RPTOR RPUSD4 RRAS2 RREB1 RRP9 RSPO2 RSPO3 RTP1 RUFY1 RUNX1 RUNX1T1 RUSF1 SACK1F SATL1 SBNO1 SCARA3 SCARF2 SCEL SCGB3A1 SCGB3A2 SCML1 SCN3B SCNN1B SCP2 SEMA3A SEMA4G SEMA5B SEMA7A SENP6 SERPINB1 SERPINE2 SETD2 SF1 SFMBT2 SGK1 SGK2 SGK3 SH2D3A SHCBP1 SHROOM2 SIGLEC1 SIK3 SIPA1L1 SIRPB2 SIX4 SKIC2 SLAMF1 SLC12A3 SLC16A2 SLC17A6 SLC22A2 SLC22A9 SLC24A4 SLC25A51 SLC29A1 SLC35A2 SLC39A12 SLC44A4 SLC4A3 SLC67A2 SLC6A3 SLC6A5 SLC7A7 SLC8A3 SLC9A2 SLC9A5 SLCO2B1 SMAD2 SMAD3 SMAD4 SMARCA4 SMARCAD1 SMARCAL1 SMC1A SMC2 SMC4 SMC6 SMG1 SMOX SNRK SNX21 SNX25 SNX4 SORBS1 SORCS1 SORL1 SP1 SP110 SPAG6 SPAST SPATA21 SPEN SPI1 SPO11 SPOCD1 SPTAN1 SPTLC1 SRARP SREBF2 SRGAP3 SRSF1 SRSF6 SSNA1 STARD8 STAT1 STAT4 STK11 STK32B STK36 STMN1 STPG1 STRBP STX12 STX5 SULF2 SURF1 SUSD3 SUV39H2 SUZ12 SYNE1 SYNE2 SYT3 TACC2 TAF1 TAF15 TAF1L TAF7L TAS2R13 TAX1BP1 TBC1D19 TBC1D9B TBK1 TBX1 TBX22 TBX5 TBXAS1 TCF12 TCF7L1 TCF7L2 TCP1 TECTA TEK TEKT4 TENM1 TESK1 TESK2 TESMIN TFAP2D TFE3 TFG TGFB1 TGFBR2 TGS1 THBS3 THOC5 THRSP TICAM1 TIMELESS TLL1 TMED1 TMEM125 TMEM161A TMEM255A TMEM258 TMEM259 TMEM260 TMEM39A TMPRSS15 TMPRSS2 TMPRSS3 TMPRSS6 TMTC4 TNFRSF25 TNS1 TOP1 TOP2B TOPBP1 TOR1AIP1 TOX3 TP53 TP63 TP73 TPM3 TPM4 TPTE TRAF2 TRAPPC12 TRAPPC8 TREM1 TREML1 TRIM24 TRIM25 TRIM29 TRIM33 TRIM36 TRIM42 TRIM47 TRIM67 TRIML1 TRIO TRIP11 TRMT10A TRMT2A TRPC4 TRPM7 TSC1 TSC2 TSC22D4 TSN TSPAN4 TTC3 TTLL3 TTN TTPAL TUSC2 TXNDC15 TYK2 UBE2I UBE2O UBE4A UBR4 UGT1A9 UHRF2 ULK3 UNC45B UNC79 UQCC1 UQCR11 UQCRC2 USP24 USP28 USP29 USP53 USP54 USP6 UTP20 UTS2R VAV2 VAV3 VEGFD VEPH1 VHL VPS13B VPS72 VWF WARS1 WBP4 WDCP WDR53 WDR59 WDR88 WEE1 WFDC1 WNK1 WNT1 WNT2 WNT3 WNT3A WNT5A WT1 WWC1 XBP1 XDH XIRP1 XKRX YY2 ZBTB16 ZBTB3 ZCCHC14 ZCCHC24 ZDHHC4 ZFP64 ZFYVE26 ZIC3 ZMIZ1 ZNF10 ZNF22 ZNF25 ZNF277 ZNF281 ZNF318 ZNF350 ZNF384 ZNF432 ZNF436 ZNF438 ZNF442 ZNF532 ZNF546 ZNF569 ZNF644 ZNF646 ZNF668 ZNF746 ZNF75A ZNHIT2

Column: pone.0144528.s003.xlsx-TableS1-Unnamed_1
Caption: designed and used to capture approximately 6.5 Mbases of the human genome (see Methods) (**S1 Table**)  Genes included in targeted capture regions.(XLSX)  Click here for additional data file
Genes (54): ANKEF1 BAG6 CDK15 CEP85L CLASRP COLGALT2 CT55 CTIF DAW1 EDRF1 EFCAB13 EPG5 EXOC3L1 FAM217B FRMPD3 GSE1 HCAR1 HEATR9 ITIH6 KAT6B KMT2A KMT2C LAMP5 MAP3K19 MIMS1 MPLKIP MROH7 NAA25 NME8 NOA1 NOP9 NPAP1 NUTM1 PKDCC PRRC2A PXDC1 RAD51D RIPPLY3 SLC25A51 SRSF1 SRSF6 STPG1 TENM1 TMEM255A TMEM258 TMEM259 TMEM260 TMPRSS15 TRAPPC12 TRAPPC8 TRMT10A UNC79 UQCC1 UQCR11

Column: pone.0144528.s003.xlsx-TableS1-Unnamed_3
Caption: designed and used to capture approximately 6.5 Mbases of the human genome (see Methods) (**S1 Table**)  Genes included in targeted capture regions.(XLSX)  Click here for additional data file
Genes (1232): ABCA1 ABCA3 ABCA4 ABCB10 ABCB11 ABCB6 ABCB8 ABHD12B ABL1 ABL2 ABLIM1 ACADM ACAP1 ACCS ACO2 ACSL5 ACTB ACTL9 ACY1 ADAM12 ADAM29 ADAMTS15 ADAMTS18 ADAMTS19 ADAMTSL3 ADAR ADAT3 ADGRF4 ADGRG4 ADHFE1 ADRA1A AFF1 AGAP1 AGAP2 AGBL5 AGER AGK AHCY AHRR AKAP6 AKAP8 AKAP9 AKT1 AKT2 AKT3 ALK ALPK3 ALS2CL AMDHD2 AMFR AMPD2 ANAPC5 ANK1 ANK2 ANKEF1 ANKHD1 ANKK1 ANKRD29 ANKRD30A ANXA1 AP1M1 APC APC2 APCS APOC4 APOL1 APPL1 AQP8 AR ARAP3 ARFGAP3 ARFGEF2 ARFRP1 ARHGAP11A ARHGAP29 ARHGEF38 ARHGEF4 ARID1B ARV1 ASB11 ASGR1 ASL ASTN2 ATF2 ATM ATP2A3 ATP2B1 ATP6V0B ATP8B1 ATR ATRN ATRX AURKB AVPI1 AVPR2 B3GALNT2 BAG6 BAP1 BARD1 BAZ1A BAZ1B BCAR1 BCCIP BCL11A BCL2 BCL6 BCORL1 BCR BEND7 BGN BIRC6 BLM BMP1 BOC BRAF BRAP BRCA1 BRCA2 BRD4 BRIP1 BRMS1 BRSK1 BTG1 BTG2 C1QB C1orf87 C4orf50 C5orf34 CACNA1F CAMK1G CATSPERE CAV1 CAVIN1 CBFB CCDC117 CCND1 CCND2 CCNE1 CCNE2 CCNT1 CCR2 CD109 CD2 CD248 CD46 CDC27 CDC42BPA CDC42BPB CDC6 CDH1 CDH10 CDH12 CDH20 CDH8 CDK15 CDK2AP1 CDKL2 CDKL3 CDKN1A CDKN1B CDKN2A CDKN2B CDON CDS1 CELA1 CENPE CEP85L CFH CFHR5 CFL2 CFP CHD3 CHD5 CHD8 CHEK1 CHEK2 CHL1 CHRND CHUK CIC CIT CLASRP CLCA2 CLCN1 CLIP1 CLPTM1L CLSPN CNGA2 CNNM4 CNTN4 CNTN6 CNTROB COG3 COL11A1 COL19A1 COL1A1 COL6A3 COL7A1 COLGALT2 CPA3 CPS1 CPSF3 CREB3L2 CRX CRYAA CRYAB CSF1 CSF1R CSMD3 CSNK1A1 CSNK1D CST4 CT55 CTCF CTIF CTNNA1 CTNNB1 CTNND1 CUBN CUTC CXCR5 CYB5R4 CYP1A1 CYP26A1 DAPK1 DAW1 DAZAP1 DBN1 DCC DCLK3 DDIT3 DDO DDX10 DDX18 DDX3X DDX59 DEK DGKB DGKE DGKG DHX32 DIP2C DISP3 DKK3 DLC1 DLEC1 DLG1 DLG4 DLL1 DLL3 DLL4 DMBT1 DNAH5 DNAH9 DNAJA3 DNAJC21 DNAJC24 DNASE1L3 DOP1A DPAGT1 DPP10 DRG1 DTX1 DTX2 DTX3L DUSP12 DVL3 DYRK2 DYSF E2F1 ECT2 EDNRA EDRF1 EFCAB13 EGFL6 EGFR EGR1 EGR3 EHBP1 EHMT1 EIF3M EIF4A2 EIF5 ELAPOR1 ELK1 ELK3 ELK4 ELP1 ELP2 ENPEP ENTREP3 EOMES EP300 EPG5 EPHA1 EPHA10 EPHA3 EPHA6 EPHA8 EPHB3 EPHB6 ERAS ERBB2 ERBB3 ERBB4 ERCC3 ERCC6 EREG ERG ERGIC3 ERICH1 ERP27 ESR1 ESR2 ETS1 ETS2 ETV1 ETV2 ETV3 ETV4 ETV5 ETV6 ETV7 EVL EWSR1 EXOC2 EXOC3L1 EXOC4 EYA4 FAAH FABP4 FAM107B FAM131A FAM217B FAM47B FANCA FANCB FANCC FANCD2 FANCE FANCF FANCG FANCL FANCM FARP1 FASTKD3 FAT1 FBXO46 FBXO8 FBXW7 FCRL3 FCRL5 FEM1C FEV FGA FGF10 FGF3 FGF4 FGF6 FGF8 FGFR1 FGFR2 FGFR3 FGFR4 FHIT FHOD1 FKTN FLACC1 FLI1 FLNB FLT1 FMNL3 FN1 FNDC3B FOLR2 FOXA3 FOXC2 FOXD1 FOXO1 FOXO3 FOXO4 FOXP1 FOXP2 FOXP4 FRMPD1 FRMPD3 FSCB FUCA1 FUS FXR1 G3BP2 G6PC1 GAB1 GAB2 GABRA4 GABRP GALNS GALNT5 GATA3 GEN1 GFRAL GGA1 GGA3 GIMAP1 GJB1 GKN1 GLI1 GNAS GNB1L GNPAT GOLGA4 GOLGB1 GOLIM4 GP5 GPC1 GPC2 GPNMB GPR180 GPR45 GREB1L GRIK2 GRIK3 GRIN2A GRIN2C GRIN2D GRIPAP1 GRK6 GRM6 GSDMB GSE1 GSK3A GSK3B GSN GSTCD GTF2A1 GUCY1A2 GUCY2F H1-5 H2AC21 H4C13 HACD1 HACD2 HACD3 HACD4 HADHB HAPLN1 HAUS3 HCAR1 HCN3 HDAC4 HDAC7 HDLBP HEATR9 HECW1 HELQ HEPACAM2 HERC1 HERC4 HES1 HES2 HES3 HES4 HES5 HES6 HES7 HEY1 HEY2 HIC1 HIF1A HK3 HLCS HM13 HMGA2 HNF1A HOOK1 HOOK3 HOXA3 HOXA4 HRAS HSD11B1 HSD17B8 HSPA14 HSPA4 HTATSF1 HUWE1 ICAM5 IFNA2 IFNB1 IGF1R IGF2 IKBKB IL1RAPL2 IL6R IL7R INA INHBE INPP5K INSR IRAK1 IRF8 IRS1 IRS2 IRS4 ITGA9 ITGB2 ITGB7 ITIH6 ITPRID2 JAG1 JAG2 JAK2 JAZF1 JMJD1C JUP KALRN KAT6B KBTBD8 KCNA5 KCNC2 KCNIP3 KCNJ1 KCNJ15 KCNQ5 KCNT2 KDM3A KDM6A KEAP1 KIF16B KIF1C KIF6 KIT KLHL4 KLK15 KMT2A KMT2C KMT2D KNL1 KPNA5 KRAS KRT73 KRT76 KRTAP10-8 KRTAP20-1 KRTAP21-1 KTN1 LAMA2 LAMB1 LAMP5 LDHB LGALS2 LGR6 LHCGR LIPE LLGL1 LMF2 LMO7 LNPEP LONRF3 LOXL2 LOXL4 LPP LRBA LRMDA LRP2 LRRC4 LRRC41 LRRC7 LRRFIP1 LSP1 LYN LZTS2 MACF1 MAF MAGEA1 MAGEA4 MAGEB16 MAGEC2 MAGED2 MAGEE1 MAGOHB MAK MAMDC4 MAML1 MAML2 MAML3 MANEA MAOA MAP2 MAP2K4 MAP3K1 MAP3K12 MAP3K19 MAP3K6 MAP3K8 MAP7D2 MAPK13 MAPKAPK3 MAST2 MAST4 MAX MCF2L2 MCOLN1 MDC1 MED14 MEN1 MET MEX3B MFAP5 MIA2 MIB1 MICAL1 MICALL1 MIMS1 MKRN3 MLF1 MLH1 MLH3 MLST8 MMP10 MMP15 MMP2 MMP8 MOK MORC1 MOSPD1 MPLKIP MRE11 MROH7 MRTFA MSH2 MSH3 MSH5 MSH6 MSI1 MSI2 MTMR3 MTMR8 MTOR MXD1 MXI1 MYC MYCN MYH1 MYH8 MYH9 MYLK4 MYO3A MYOD1 N4BP2 NAA25 NALCN NBN NCOA6 NDRG2 NDUFA2 NDUFA3 NDUFA8 NEDD4 NEFM NET1 NF1 NF2 NFIL3 NFKB1 NFKBIA NFYC NHERF4 NHS NID2 NIM1K NIP7 NIPBL NKAP NKAPD1 NKD2 NLE1 NLRC5 NLRP1 NLRP14 NLRP7 NLRP8 NLRP9 NME8 NOA1 NOP9 NOS2 NOTCH1 NOTCH2 NOTCH3 NOTCH4 NOVA1 NPAP1 NPBWR1 NPM1 NPR1 NR2F2 NR4A3 NRAS NRCAM NRG1 NRK NRXN3 NSMCE2 NTRK1 NTRK3 NUAK2 NUDCD1 NUMB NUP133 NUP214 NUP98 NUTM1 NXN OBSCN OCA2 OLA1 OR12D3 OR1N1 OSBPL11 OSTC OTC OTOF OTUD4 OVCA2 OXSM P2RX7 P2RY14 P3H2 PACC1 PADI3 PALB2 PANX2 PARP1 PATZ1 PAX3 PAX7 PAX8 PAXIP1 PBRM1 PCDH19 PCDH20 PCDH7 PCDH8 PCDH9 PCDHB15 PDCD4 PDCD6 PDE2A PDE4D PDGFB PDGFRA PDGFRB PDLIM7 PDPK1 PDZD4 PER1 PER2 PFKFB4 PGBD3 PGR PHC1 PHF7 PHIP PHKB PIGN PIGS PIK3CA PIK3CB PIK3CD PIK3CG PIK3R1 PIK3R2 PIK3R4 PKD1L1 PKDCC PKDREJ PKHD1 PKN1 PKNOX1 PLA2G4A PLAG1 PLAT PLCB1 PLCB2 PLCD3 PLCG1 PLD2 PLEKHA8 PLOD1 PLPP7 PLS3 PLXNB1 PML PMS1 PMS2 PNCK PNLIPRP1 POFUT1 POLD1 POLH POLR2F POP1 POU2F1 PPA1 PPARG PPFIBP2 PPHLN1 PPM1E PPM1F PPP1R12A PPP1R3A PPP2R5C PRCC PRDM4 PRDX5 PREX2 PRICKLE3 PRKAA1 PRKAA2 PRKD1 PRODH PROS1 PRP4K PRPS1 PRRC2A PRRG1 PRRT1 PSD PSME4 PTCH1 PTEN PTGIS PTHLH PTP4A1 PTP4A2 PTP4A3 PTPDC1 PTPMT1 PTPN1 PTPN11 PTPN12 PTPN13 PTPN14 PTPN18 PTPN2 PTPN20 PTPN21 PTPN22 PTPN23 PTPN3 PTPN4 PTPN5 PTPN6 PTPN7 PTPN9 PTPRA PTPRB PTPRC PTPRD PTPRE PTPRF PTPRG PTPRH PTPRJ PTPRK PTPRM PTPRN PTPRN2 PTPRO PTPRQ PTPRR PTPRS PTPRT PTPRU PTPRZ1 PUS1 PXDC1 RAB41 RAC2 RAD50 RAD51 RAD51D RADX RAI2 RALA RALB RANBP1 RAP1GAP RAPH1 RARA RARB RARG RASAL2 RASEF RASGRF2 RASL10B RASSF1 RASSF2 RB1 RBM15 RBX1 RCE1 RECK RELCH RET RFC4 RFX2 RGL1 RHAG RHD RHEB RHEBL1 RHOBTB2 RICTOR RIF1 RIPPLY3 RNASEH2A RNF113A RNF149 RNF152 RNF20 RNF216 RNF220 ROCK1 ROR1 RPL3 RPRD1A RPS6KA1 RPS6KA2 RPS6KA3 RPS6KA4 RPS6KB1 RPS6KB2 RPS6KC1 RPS9 RPTOR RPUSD4 RRAS2 RREB1 RRP9 RSPO2 RSPO3 RTP1 RUFY1 RUNX1 RUNX1T1 RUSF1 SACK1F SATL1 SBNO1 SCARA3 SCARF2 SCEL SCGB3A1 SCGB3A2 SCML1 SCN3B SCNN1B SCP2 SEM1 SEMA3A SEMA4G SEMA5B SEMA7A SENP6 SERPINB1 SERPINE2 SETD2 SF1 SFMBT2 SGK1 SGK2 SGK3 SH2D3A SHCBP1 SHROOM2 SIGLEC1 SIK3 SIPA1L1 SIRPB2 SIX4 SKIC2 SLAMF1 SLC12A3 SLC16A2 SLC17A6 SLC22A2 SLC22A9 SLC24A4 SLC25A51 SLC29A1 SLC35A2 SLC39A12 SLC44A4 SLC4A3 SLC67A2 SLC6A3 SLC6A5 SLC7A7 SLC8A3 SLC9A2 SLC9A5 SLCO2B1 SMAD2 SMAD3 SMAD4 SMARCA4 SMARCAD1 SMARCAL1 SMC1A SMC2 SMC4 SMC6 SMG1 SMOX SNRK SNX21 SNX25 SNX4 SORBS1 SORCS1 SORL1 SP1 SP110 SPAG6 SPAST SPATA21 SPEN SPI1 SPO11 SPOCD1 SPTAN1 SPTLC1 SRARP SREBF2 SRGAP3 SRSF1 SRSF6 SSNA1 STARD8 STAT1 STAT4 STK11 STK32B STK36 STMN1 STPG1 STRBP STX12 STX5 SULF2 SURF1 SUSD3 SUV39H2 SUZ12 SYNE1 SYNE2 SYT3 TACC2 TAF1 TAF15 TAF1L TAF7L TAS2R13 TAX1BP1 TBC1D19 TBC1D9B TBK1 TBX1 TBX22 TBX5 TBXAS1 TCF12 TCF7L1 TCF7L2 TCP1 TECTA TEK TEKT4 TENM1 TESK1 TESK2 TESMIN TFAP2D TFE3 TFG TGFB1 TGFBR2 TGS1 THBS3 THOC5 THRSP TICAM1 TIMELESS TLL1 TMED1 TMEM125 TMEM161A TMEM255A TMEM258 TMEM259 TMEM260 TMEM39A TMPRSS15 TMPRSS2 TMPRSS3 TMPRSS6 TMTC4 TNFRSF25 TNS1 TOP1 TOP2B TOPBP1 TOR1AIP1 TOX3 TP53 TP63 TP73 TPM3 TPM4 TPTE TRAF2 TRAPPC12 TRAPPC8 TREM1 TREML1 TRIM24 TRIM25 TRIM29 TRIM33 TRIM36 TRIM42 TRIM47 TRIM67 TRIML1 TRIO TRIP11 TRMT10A TRMT2A TRPC4 TRPM7 TSC1 TSC2 TSC22D4 TSN TSPAN4 TTC3 TTLL3 TTN TTPAL TUSC2 TXNDC15 TYK2 UBE2I UBE2O UBE4A UBR4 UGT1A9 UHRF2 ULK3 UNC45B UNC79 UQCC1 UQCR11 UQCRC2 USP24 USP28 USP29 USP53 USP54 USP6 UTP20 UTS2R VAV2 VAV3 VEGFD VEPH1 VHL VPS13B VPS72 VWF WARS1 WBP4 WDCP WDR53 WDR59 WDR88 WEE1 WFDC1 WNK1 WNT1 WNT2 WNT3 WNT3A WNT5A WT1 WWC1 XBP1 XDH XIRP1 XKRX YY2 ZBTB16 ZBTB3 ZCCHC14 ZCCHC24 ZDHHC4 ZFP64 ZFYVE26 ZIC3 ZMIZ1 ZNF10 ZNF22 ZNF25 ZNF277 ZNF281 ZNF318 ZNF350 ZNF384 ZNF432 ZNF436 ZNF438 ZNF442 ZNF532 ZNF546 ZNF569 ZNF644 ZNF646 ZNF668 ZNF746 ZNF75A ZNHIT2

Column: pone.0144528.s008.xlsx-TableS6-Unnamed_14
Caption: COSMIC for these cell lines but not detected by our pipeline (Table 3 and **S6 Table**)  Sanger sequencing validation of mutations in COSMIC v68 but not detected by in our targeted sequencing analysis.(XLSX)  Click here for additional data file
Genes (32): APOL1 ARV1 ASL BRCA1 CAVIN1 CXCR5 DNAJC24 ECT2 ELP2 ERP27 FAM131A G6PC1 GJB1 GRIN2D IFNB1 ITGB2 LOXL2 LZTS2 NALCN NEFM NID2 NLRP9 PLD2 PTPRC RNF149 SLC22A9 SLC67A2 SMARCAD1 SNX21 TSC22D4 WDCP ZNHIT2

Column: pone.0144528.s006.xlsx-TableS4-Unnamed_14
Caption: exome sequencing results were validated by Sanger sequencing of the cell line tumor-normal pairs (**S4**)  Sanger sequencing validation of novel mutations, primer details.(XLSX)  Click here for additional data file
Genes (135): ABHD12B AGAP1 AKAP8 AKAP8L ANK1 AQP8 ARHGAP29 ATM ATRN ATRX AVPR2 B3GALNT2 BAG6 BCORL1 BGN BRCA2 BRMS1 CDC27 CDH1 CDH12 CDKN1B CELA1 CEP85L CHD5 CLIP1 CNGA2 COL19A1 COX15 CSNK1D CUBN DCC DTX1 DYSF EDRF1 ELK3 EPHB6 EXOC2 EYA4 FANCB FARP1 FBXO8 FLT1 FOXO3 FOXP1 FOXP2 GAB2 GABRA4 GABRP GATA3 GFRAL GOLGB1 GUCY2F HECW1 HSPA4 INA INHBE IRF8 JAG2 JAK2 KCNT2 KIF1C KNL1 LRBA LRP2 MACF1 MAF MAGEB16 MAGED2 MAML3 MAOA MAP3K6 MDC1 MED14 MICAL1 MMP15 MSH6 NALCN NLRC5 NLRP14 NOP9 NOTCH2 NOTCH4 NOVA1 NPR1 OR12D3 OTC OTUD4 PAX3 PDCD4 PER1 PIK3R1 PKD1L1 PKDREJ PKHD1 PLCD3 PLCG1 PLS3 PML PNLIPRP1 PRRC2A PTHLH PTPRK PTPRN2 PTPRQ PTPRS RAB41 RET RHEBL1 RREB1 SHCBP1 SHROOM2 SIK3 SLC12A3 SMARCA4 SMC1A SPO11 SPOCD1 STARD8 STMN1 SYNE1 SYNE2 TAF7L TENM1 TFAP2D TNFRSF25 TRIM24 TRIM25 TRIM47 TRIML1 TRPM7 TSC22D4 YY2 ZIC3 ZNF644 ZNHIT2
